Paper: PMC7489343
Source: Rummagene, which extracts columns of genes from supplementary tables. Genes are given as human symbols even where the study used another organism, and not in the table's order.

Column: Data_Sheet_1.docx-3-Table_S4_Co-Mutation_Frequency_with_alpelisib_On_Off-Label_PIK3CA_Alterations_1
Caption: according to the American Society of Clinical Oncology/College of American Pathologists (ASCO/CAP) guidelines (29–31) (**Table S1**)  Click here for additional data file
Genes (15): ARID1A, ARID2, BRAF, BRCA1, BRCA2, CDH1, CHEK2, ERBB2, HRAS, KRAS, NF1, NRAS, PALB2, PTEN, TP53

Column: fonc-10-01475.nxml--Gene_protein
Caption: benefit to immunotherapy. The frequency of selected co-mutations with PIK3CA-AKT1-PTEN alterations is illustrated in **Table 3**  Selected co-alterations based on statistical significanceBRCA1BRCA2PALB2ATMATRXCHEK2PD-1PD-L1 TC (SP142)PD-L1 IC (SP142)MSITMB-High (≥10/Mb)ARID1AARID2HRASKRASNRASBRAFTP53CDH1NF1RB1ERBB2
Genes (17): ARID1A, ARID2, ATM, ATRX, BRAF, BRCA1, BRCA2, CDH1, CHEK2, ERBB2, HRAS, KRAS, NF1, NRAS, PALB2, RB1, TP53
